Source: Rummagene, which extracts columns of genes from supplementary tables. Genes are given as human symbols even where the study used another organism, and not in the table's order.

Genes (57): AIG1, ALPK3, ANKFN1, ASPA, CADM1, CALCR, CCDC174, CD38, CHD9, CLIC5, COL13A1, CTIF, DAB1, EGFR, ELOVL6, FGF12, FRMD4A, GARIN1B, ITGB2, KCNJ3, KLHL32, KMO, LIMCH1, LUZP2, MAD1L1, MAN2B2, NRG3, NUP160, PADI3, PCDH9, PDZRN3, PELP1, PRR16, PTPRD, PTPRJ, PXDNL, RPS6KA2, SCHIP1, SCN3A, SCUBE1, SDHAF3, SEZ6L, SGCD, SHLD1, SLC8A1, SLC9A9, SLIT1, SLX9, SMAD6, SNAP25, SOX5, SRGAP1, TBC1D22A, TFEC, TMEM132D, UBE2W, ZFAND4
Column: pone.0021920.s002.xls-cytarabine-SNP_in_gene
Caption: below are enriched for expression quantitative trait loci (eQTLs), an important functional class [39]. **Table S1**  Top ASW drug-induced cytotoxicity-associated SNPs (p≤10−4). (XLS)  Click here for additional data file

Genes (20): ACP2, ATP1B3, BET1, CD82, CRLS1, FNBP4, FZD3, GBE1, IRF7, KIFBP, MB21D2, MFHAS1, MMP7, MOSPD3, PHF10, PVRIG, RAC1, RFTN1, SNRPA1, UBLCP1
Column: pone.0021920.s002.xls-cytarabine-cis_targets

Genes (23): ABCC11, APP, ASS1, C6orf89, CFAP299, CFAP61, CHST11, CNTN5, CNTNAP2, CPS1, DOP1A, FGF6, FRMD4A, GLIS3, LPA, MACROD2, MEMO1, NKAIN3, NRXN3, PTPRD, SBF2, THADA, TPK1
Column: pone.0021920.s002.xls-5_-DFUR-SNP_in_gene

Genes (8): BAK1, DENND4A, GIMAP8, IBTK, NCDN, TEAD4, TRAF3IP2, VEZF1
Column: pone.0021920.s002.xls-5_-DFUR-cis_targets

Genes (34): ARFGEF1, ARHGAP15, ATP6V1E1, ATXN1, BMPR1B, CACNA2D3, CPS1, CYP2C8, DCLK1, ELMO1, ERBB4, ERC2, FRMD5, FRMD6, IQCJ, KCNB1, KIAA1217, LAMA2, LDB2, LHPP, MACROD1, MAGI1, MDGA2, MLPH, NRG3, PAX2, PCDH15, RELN, RYR2, SERPINB11, SUPT3H, TOX, UMODL1, ZNF385D
Column: pone.0021920.s002.xls-carboplatin-SNP_in_gene

Genes (17): ALOX5, BPNT2, COMMD1, DLK1, FLNB, IVD, ORC6, PKNOX1, PLCB2, PRKAA1, PSMD7, PXDC1, RASGRP2, SERPINB8, STAB1, TMEM177, WDR4
Column: pone.0021920.s002.xls-carboplatin-cis_targets

Genes (32): ADCY1, APBB1, BCL7C, CAMK1D, CD28, CDC123, CLIP2, CRELD2, DAZAP2, FAM91A1, FOSB, GALNS, GBGT1, GPR135, HBM, HCK, HPDL, IL10RB, MLYCD, MRPL41, MTMR3, NEDD8, NLRP1, OGDHL, RAP2B, SLC25A1, SLCO4A1, SNU13, TNFRSF10D, TSPAN14, UVSSA, ZAP70
Column: pone.0021920.s002.xls-carboplatin-trans_targets

Genes (31): ADAMTSL3, ANKS1B, ARFGEF1, ARMC8, CACNA2D3, CLOCK, CLPB, CSPP1, DEUP1, EIF3E, ESRRG, FAM111B, FBLN1, FRMD5, GALNT1, GBA3, GRIN2B, KIF13B, KIF16B, NXPH1, OSBPL1A, PARD3B, RYR2, SEMA3E, SLC51A, SNCA, SORCS1, SRD5A3, TMEM165, USP45, WHRN
Column: pone.0021920.s002.xls-cisplatin-SNP_in_gene

Genes (10): FLNB, GATA6, MAPK15, NADSYN1, NDUFA8, PLCB2, RIPK1, SMCO4, STK24, TM6SF1
Column: pone.0021920.s002.xls-cisplatin-cis_targets

Genes (89): ABCA8, AGA, ALOX15, AP1M2, APAF1, ARFGEF1, ATG4D, CACHD1, CALCR, CCDC174, CD38, CDKN2D, CHD2, CHML, CLOCK, CLPB, COPS5, COQ3, CPM, CSPP1, DCAF4, DCTD, DGCR8, DRC4, FAM163A, FGF10, FRMD5, GALNT1, GIMAP4, GIMAP7, HCN1, INPPL1, KCNB1, KEAP1, KMO, KRI1, LPA, MAB21L1, MBD3, MESD, MRPL36, NDUFS6, NMU, NUP160, OPN3, OR4A47, OR4C3, PAX2, PDCL2, PELP1, PHOX2A, PNISR, PPP1R42, PRDM7, PSMA8, PTPRJ, RANBP1, RBM46, RPN1, S1PR5, SAP130, SERPINB11, SERPINB3, SHLD1, SLC25A3, SLC2A5, SLC2A7, SLC51A, SLX9, SRD5A3, SS18, STMN4, SUPT3H, TBC1D22A, TCF3, TLNRD1, TMEM165, TP53I11, TRIM35, TRMT2A, TUBB8, UGCG, UQCR11, USP45, WASHC2C, WHRN, ZDHHC8, ZFAND4, ZFYVE1
Column: pone.0021920.s003.xls-Sheet1-Unnamed_2
Caption: AUC, 20 genes with carboplatin IC50, and 41 genes with cisplatin IC50 (Figure 5, **Table S2**)  Top ASW drug-induced cytotoxicity-associated genes (p≤10−3). (XLS)  Click here for additional data file

Paper: PMC3130766
